Paper: PMC9903323 (part 1 of 2)
Source: Rummagene, which extracts columns of genes from supplementary tables. Genes are given as human symbols even where the study used another organism, and not in the table's order.

Column: pr2c00513_si_003.xlsx-statistics-gene_symbols_or_id
Caption: pr2c00513_si_003.xlsx
Genes (2309): C1RL, PFAS, GRPEL1, CCER1, USP14, MATN3, ADAMTS16, PMFBP1, CANX, THSD4, ADAMTSL2, CARTPT, SLC24A2, CHRD, QDPR, RALY, FTL, SNCG, EPB41L2, TLL1, DKK3, PSMD1, LOC102723407, SBSN, CAPZA2, KIAA1549L, SERBP1, HSPB1, MRC2, PTPRK, SLC1A2, TMEM130, RTCB, IPO9, RSF1, MPZ, C8G, ANGPT2, NLGN2, CRP, TMEM132D, TRNT1, GPR180, NPDC1, PDPN, DNMT3B, NDRG1, GPR37, LY75, RPN1, TPD52L2, RNF40, MELTF, KRT6B, LDHB, C4B, FAIM2, TPM1, GREM1, PLXNB3, TOP2A, PKD1, FGFBP2, SPESP1, SELENOS, KLK7, NPTN, TMEM59L, SNCA, SIRPG, MANBAL, RELT, IGFBPL1, PLG, C1QBP, GSTM2, PCDHB5, ST8SIA5, VAT1, DDAH2, CLCNKB, LRTM1, BRINP1, SEMA4B, GNB1, BTN3A2, MAK16, PBXIP1, TXNDC15, MEGF8, CCT8, RAB4B, EIF4A1, ADSS2, OLFML1, CRTAC1, PAMR1, MGAT4A, ACAN, TGOLN2, CLIC1, OAT, RPL11, B3GALNT1, NALF1, MAPK1, CDH12, MAN2A2, DBH, FCGR2A, SCAMP1, WFIKKN2, WIF1, CTSS, GOT2, CHMP4B, EIF2S2, EFCAB14, COL14A1, C1QB, IMPDH2, STMN3, GRIA2, SEMA6C, VDAC2, PLXNB2, FLNC, PCDH8, PPP5C, B3GNT2, PTPRG, DDOST, ULBP2, LRP1, SAA4, PTPRR, EIF2S1, CDC50A, CHI3L1, CGREF1, LAMP5, CAPG, CELF4, ATP1B2, BAG6, RPLP2, CBLN4, IPO5, TNFSF13B, GABBR2, SEC23IP, CNTNAP1, MBP, HLA-DPB1, COPB1, CTSB, SPTAN1, SEMA6B, EIF3H, MPST, S100A7, ITM2B, SEMA4A, SLC6A1, CNTN5, THAP4, NIBAN1, HS6ST2, PCDHB4, SLC6A15, LYZ, GPI, ARSA, FAM174A, YWHAG, LY6H, UBC, MAP1B, LTA4H, MXRA8, PCDH19, PIANP, CTSL, CCDC3, CEND1, SEPTIN1, TUBA1B, TMX3, MAN1A1, C1QTNF5, SDK2, CYRIB, ITGAV, RPL12, AZGP1, FASN, TSN, CCT6A, KRT82, VWC2, GDF11, TPM4, AKAP11, CDC37, MMP24, CA4, NPM1, ATP6V1E1, SLC8A2, RPS28, ARL3, PDGFC, RILPL1, DAD1, PLOD3, MDH2, TOP2B, SF3A3, UBE2N, FABP5, LTBP4, POMGNT1, SHMT2, CRISPLD1, GLB1, MYH11, NETO1, EPB41L3, IGLL1, HAPLN2, RPN2, PLOD1, ALDOC, GM2A, STX12, PITPNA, PCP4, IGFBP6, RMDN3, RPL28, CRHBP, COL1A2, GBA1, WDR45B, CEL, WNK1, HLA-C, FHIP2A, ATRNL1, MST1, LAMP2, EIF3L, ASPN, LCP1, CHGB, GALNT16, CRIP2, CSNK2B, REG1A, MKI67, SVEP1, B4GALNT1, EIF4A3, CD14, BPGM, HSPE1, CKB, COA3, CALB1, COPB2, DPYSL2, CORO1C, DNAJB9, GAP43, PLA1A, DLAT, BCHE, RPL32, PGD, SEMA3D, HLA-A, PAPPA2, NELL2, MRTO4, GOLM2, TPP2, TNFSF12, SLC3A2, VWA7, UBL3, GXYLT1, STIP1, LBP, RNF13, FAH, SRGN, C4BPA, NRN1L, KRT77, SVIL, THSD7A, NRXN1, TAGLN3, PTGDS, THBS1, NOP58, SEMA3B, TPM2, PBDC1, AP2B1, DYNC1I1, MMP17, B4GALT1, BNIP3L, VSIG4, SLC12A5, HNRNPK, UST, BZW1, B4GALT3, BSG, NETO2, PTPRU, EPHA10, SST, SEZ6L2, APOE, CSPG5, PLOD2, LRRC4C, JPT1, ATP2B3, GLDN, COPS3, LMTK3, KIF5A, AMY2B, NUCB1, EIF2B5, JOSD1, HEBP1, HSD17B11, BCAS1, ENPP6, PPT1, RNASE3, CRB2, PM20D1, VEGFC, POSTN, CSF1, AGT, NELL1, RPL26, CHGA, ADA2, CBLN2, COL6A3, SORT1, PPP1CA, SORCS3, RGN, GLUL, ART3, MB, AHSG, HBA1, NTS, NHLRC3, ATP1A3, CHIT1, BPIFA1, SCN3B, PCNA, ADAM12, RPS14, GASK1A, OGFRL1, PSME4, H4C1, KIT, MGAT2, FBLN5, PRRT1, SUCO, LY96, ACE, MIA3, RPS4X, ADGRB2, EFNB2, COCH, NONO, TBCB, APOM, MCM4, TMEM132B, CLMP, NOP56, RCN3, PCOLCE2, CRABP1, SEPTIN7, CAND1, MGP, PSMC5, EPHA6, HYI, TALDO1, LNPEP, C9, C1QTNF4, MATR3, EHBP1L1, LRP4, FAP, KDR, SERPINB6, QPCTL, KLK10, TMX4, ST3GAL5, DGCR2, AIF1, FGG, CLN5, CAV1, PDAP1, DSTN, LMAN1, PLXNB1, ATIC, CORO1A, CDH5, ITM2A, PPIC, ERVMER34-1, SERPINA4, SPTBN1, PTPRN, PRPS1, PPID, APOL1, MTPN, CDH8, RAB10, CNTNAP4, COPS4, CNTN2, ARG1, FABP3, DLST, NLGN3, GRN, NSF, SIRPB1, SMU1, PCDHB15, SYNJ1, CPXM2, HAT1, CRISP3, RELN, ADGRL2, COL21A1, CRELD1, ANXA2, HYOU1, G3BP1, HBB, C1GALT1, SLITRK3, RPS16, ADAM9, MAP2K1, GANAB, HDHD2, PROC, RHBDL2, ENPP4, ADAMTS4, EPHA5, PSMA2, PCBD1, CCDC126, RPL24, LASP1, TIMP2, BTF3, PSME3, CD84, MPZL1, CPXM1, FMOD, PPP3CA, CCDC80, EDNRB, DDAH1, GIPC1, SLC25A5, VGF, EGFLAM, PSMB7, F5, UCHL1, RARS1, MARCKSL1, FKRP, CXADR, PPM1G, EHD2, ATP1A1, SPINT1, CD44, PSAT1, OPALIN, EMILIN2, PFN1, CPAMD8, EGFL8, ATP2B2, NIT2, RPS18, PSMC3, HSPH1, PDIA4, PSMC6, SSB, PTGES3, MASP1, RPS9, SAA2, MTSS2, CHST12, SLC1A5, CHST15, FTH1, NEGR1, RP1, NPY, RNH1, CLSTN3, ELAVL1, ICAM2, CCS, AKR1B1, LIAS, MYH10, NOTCH2, ELN, HSPA4, SELENOW, SELL, H6PD, CBLN3, ACTN4, CFL1, FKBP2, TAC1, SIRPD, SERPINA5, DSG1, U2AF2, VWF, CPB2, HLA-DRB1, DNAJC5, H1-5, B3GNT9, FGL2, LFNG, MGRN1, RPS10, YWHAH, CAPN2, TMPRSS5, PGLS, CANT1, IGLL5, CETP, UBXN1, IGF2BP1, RRBP1, LUC7L, SOD1, DHH, CREG2, HEG1, FCGBP, MAP1LC3A, PRCP, SEMA6A, PCDHGA2, LRIG1, WARS1, UCHL3, PGK1, NEFL, RPSA, NAPA, HSP90AA1, CRYZ, UBE2I, XRCC6, SIAE, CADM3, CNTNAP2, NECTIN2, APLP1, APOC1, SF3B1, ABI3BP, IDH1, FRRS1L, THBS3, VPS35, LOXL3, SLITRK4, KRT8, ALKAL2, LTF, YARS1, CLIC4, PGP, FUBP1, ABHD14A, ERAP2, B4GALNT4, NRGN, PRPF19, PA2G4, ESM1, ANG, SERINC1, GALNS, NHERF2, BMP1, PXDN, VASP, WBP2, SRSF7, NOP2, ACYP2, HMCN1, HSP90AB1, CPN2, MAG, VAPB, MMRN1, BMP7, HLA-DQA1, DNASE2, RIMS2, SHISA6, ORM2, RPL23A, UBL4A, PODN, PGM1, OXSR1, TSKU, TMPO, SYT7, SERPINI1, HSPA8, TEX10, GOLIM4, CLEC3B, IL1RAPL1, ALDH9A1, SERPINF1, HNRNPU, CA1, SDF4, SIGLEC9, CP, GNAI2, DNASE1L1, MYH9, EEF1A1, TM9SF3, S1PR1, HBD, PCDHGC5, CST6, BST2, KRT5, IGFBP2, FGFR1, FLNA, BST1, TF, SSC5D, DDR1, COL11A1, ANXA5, LMNA, DDX21, DARS1, PCDHGC3, PLIN3, PHB2, CNTNAP5, GLO1, CDH18, FAM241B, VWA1, RNASE6, SEMA3F, GALNT7, SLC39A6, PPP1R1B, ILF3, GRID2, EXTL2, B3GAT3, ST3GAL6, DLD, CPM, PCYOX1, GDI1, ECM1, EMC1, RPS12, NPTX2, KNG1, SERPINH1, COL5A2, LINGO3, OVGP1, SMARCC1, LRRC59, OGN, RPS25, BASP1, PDLIM5, EXT1, CTSC, SLC4A1, CLEC11A, TKT, TRH, ENPP5, TXNDC17, SUSD5, GPR158, ITPA, C2, MCM2, GBE1, CTSD, PRSS23, CDH22, VEGFD, PAFAH1B1, ADAMTS8, PRNP, RPL7, SIL1, CNTN3, RPS24, PTMS, KRT18, MYL6, MCM5, LYAR, MOG, VAPA, CFI, PREP, RPL9, MIX23, CLU, OMG, IGFBP4, LUM, NLGN1, CLSTN2, FGA, PAFAH1B2, EFEMP1, AP2A2, UNC5C, MAT2B, KCTD12, TMEM9B, MDH1, LYVE1, BROX, SPTB, SCN1B, TFRC, MANSC1, HEXA, CTTN, NDUFV2, PRDX4, DSC2, PGRMC1, ARSG, SRM, PWP1, PCSK5, RNF11, A2M, PRSS35, CAMK2A, SUMO3, ADGRL1, SNRPD1, C3, DNAJB2, NPTXR, QPCT, ADGRB1, CRYM, PON3, PRKAR1A, ALB, RPL27, NRP1, LINGO1, LAMB2, CLSTN1, GSTP1, NT5E, MYH7B, AGRN, TXNL1, NUDT1, PTPRM, ATP1B1, PENK, IGFBP5, ACHE, CD9, MXRA7, PCOLCE, EPHB6, FUCA1, PCSK9, TUBB, TWSG1, SHISA9, OLFM1, RUVBL1, ARHGDIA, COL4A1, ENDOD1, SERPINC1, SLC9D1, TPM3, ZG16, CD248, CHST10, IFNAR1, NGB, POMC, KHSRP, SQSTM1, D2HGDH, VEGFA, TUBB4B, NFASC, LDLRAD2, PDCD6IP, LINGO2, ERP44, ITIH2, PIP, ERLEC1, FJX1, BMP2, TPP1, PTPRC, SRSF3, ISLR2, DPP4, CFL2, PSMB3, PSIP1, ALDH1A1, HSPE1-MOB4, ENO3, EFEMP2, FCGR3A, DHX8, ACTN1, PSMC2, ERAP1, CNPY4, SSRP1, TIMM13, CKM, CDH7, TENM1, MYLK, P3H1, MGAT1, ATCAY, ZFPL1, TXNRD1, SLC16A1, EMILIN1, C7, COPA, P4HB, PRL, SHH, OSMR, CCSAP, NTRK3, CPLX2, MYDGF, ITSN1, PFN3, HIBADH, MYOC, COL3A1, IGLON5, PACSIN1, MPI, SELENBP1, RNASE1, EXT2, LRP11, LAIR1, PCDHGB5, C5, SHBG, F2, LRP1B, PROCR, IGFBP7, LILRA2, PSMD7, PES1, FAHD1, PDGFRA, VIT, LMNB1, CDV3, LRG1, EEF2, WSCD1, ADAM10, AMY2A, FIBIN, HS6ST3, HLA-DRA, SH3BGRL, NRXN3, PDHA1, CDH6, DYNC1I2, ATP6AP2, HBE1, PRDX3, S100A12, EIF3F, POFUT4, NXPH4, OMD, SELENOP, STC2, NHERF1, RAB18, RPL15, EXTL3, GOT1, CDH11, BPIFB1, RNASE2, MCM6, ELFN2, FARSA, ADCYAP1, GALNT11, FAT3, TNC, MINPP1, LAMC3, CSF2RA, LAMTOR5, MLEC, MAN2A1, C8B, ASTN1, TREM2, GRP, OPCML, PSMD13, TRMT6, SF3A1, MAN2B1, DDT, MCAM, CHL1, UQCR10, ST8SIA4, PTPRZ1, CXCL16, ITIH5, TNR, ACTR2, MFAP5, PDE3A, DPEP2, STC1, PLD4, CDHR1, CCT7, VMO1, CFHR1, COL26A1, HRC, HK2, CPB1, CD93, SEMA7A, LAMC1, AHCY, SCG5, NEU1, DPP6, SDC4, PSMB5, GSTT1, EIF3G, AIMP1, TBCA, FIS1, TPI1, DNER, IMP4, NDRG4, BPNT2, SAGE1, ITIH1, NPEPPS, CCL18, CNDP1, KREMEN1, ASAH2, IGSF1, COLEC10, SDC2, YBX1, JAG1, EIF3K, ANXA1, RECK, NAGLU, TRIM28, KPNB1, FLRT1, MAPRE2, HSPA5, RACK1, LSP1, METRNL, CHAD, EPDR1, RAN, SPON2, COLEC12, PTBP1, CSTB, XRCC5, ATP6V1A, PAPLN, ITIH4, CHST6, LTBP1, BMP6, PMCH, TGFB1, ICOSLG, PSMD2, MSR1, CELSR2, ACP2, CELSR3, DDX5, CCK, PAM, APMAP, CDS2, CA10, MMP14, SYNE3, RPL19, TOMM22, SUCLG2, TMEM106B, JAM3, LAMA5, POFUT2, PLXDC2, APOH, EFNB1, LRPAP1, DISP3, MSTN, CTSH, IQGAP1, ST3GAL1, CALU, CA3, UAP1, CSPG4, PDGFRB, FLT3, CTIF, PSME1, CCDC93, PAGE5, ERN1, TPPP3, PFKL, PVALB, GALNT6, CALR, APEX1, PSMA3, MESD, SHMT1, RPL10, RPL22, CTSZ, SGCE, PRSS3, CILP, ROBO1, S100A1, ADGRG6, RPL10A, HPR, PCSK6, CKAP4, CST3, CTSA, FSCN1, SLITRK5, NASP, RPH3A, S100A8, EIF4E, NRCAM, SELENOF, GPC1, AHNAK, PPM1A, SRSF1, AMPH, COL9A3, PRELP, PSMA1, INAFM2, RNASE4, NTRK2, HK1, ADAMTS13, PEPD, F13A1, LRRN1, F11, IGF2R, RDX, LGALS1, HNRNPA1, PHB1, NDST1, SERPIND1, AARS1, FAM171A2, A1BG, COL2A1, RUVBL2, SNU13, COL12A1, NCAM1, IL1R1, CCP110, VDAC1, CNTNAP3B, TAC3, VIM, CDH3, PVR, RAB2A, C1orf56, COTL1, LAMB4, PDGFB, NDRG2, FSTL1, CD99, CDH19, MAN1C1, DNASE1, NDRG3, MOXD1, CCDC6, PCSK7, SEZ6L, FGFR2, GPX3, ACYP1, CDH13, UGGT1, LAMA4, MLIP, TMSB4X, EPHB2, TCEAL3, GPC4, ADAMTSL3, NEO1, CLTC, PRRT3, CHST3, SIRPA, CADM2, PTPRN2, SDHA, F7, LCAT, MGAT4B, ALKBH6, FANCM, FAM20B, PSMC1, EIF5B, ACTA2, VTN, NCAN, S100A4, RMDN1, NECTIN3, RAB7A, ACTBL2, AK1, PPIB, RFNG, CDH10, GFAP, MDGA2, GPC6, STRAP, CPSF6, IMPA1, ADK, BAG3, KIAA0319L, ME1, ASPH, SYT2, OLFML2B, ADGRG1, GPNMB, LTBP3, CSRP1, LAP3, OLFML2A, PCSK1, DPP3, BTD, LRRC4, ADM, PCDH12, MMP2, GLOD4, SPARC, GGT5, PEA15, TOLLIP, GALNT5, CDH23, MARCKS, SFTPD, CYP2U1, PON2, ANGPTL1, CNTFR, TARS1, PNOC, CAPNS1, MATN2, IGFALS, F10, NRN1, SEZ6, GLCE, SOD3, H3C15, CRNKL1, QSOX1, KRT1, CNN3, FABP6, GPM6A, ATAD1, CPVL, NXPH3, SPARCL1, GALC, TMED4, CTSF, KRT2, FBLN2, FCN3, FLRT2, CPA1, ETFB, FAM171A1, HNMT, SECTM1, ITM2C, ALDH2, GLRX, SLC12A2, LRRC17, FBLN7, GMFB, PRPF8, ADAMTS1, CFD, SORCS1, CHID1, GALNT17, HLA-DPA1, ICAM5, NECTIN1, SNRPB2, ICAM1, PGAM1, APOD, GGH, FKBP4, MASP2, GFRA1, PFN2, LSAMP, GSR, NXPH1, PTPRS, HEPH, ALYREF, TFF3, ATP5F1C, LIPA, RIDA, SPRN, FAT1, TUFM, TGFBR2, OSCAR, FAM20A, ANGPTL7, FLRT3, HGFAC, NUP93, TUBB2B, SPP1, GUSB, ERBB4, APOC3, HNRNPA0, ENOPH1, FARSB, IGSF21, PGLYRP2, NEFM, PAK1, ATP6AP1, TCP1, C3AR1, CTSO, APCS, ALDH18A1, ADAMTS2, PROS1, ADAMDEC1, CRK, UBE2C, GC, PALM, GGT7, OGFOD3, IGFBP3, SUMF2, HSPA13, ATP5F1B, ANXA11, BAMBI, PI16, IGSF8, PPBP, RCN2, PCDHB14, TMED10, ACSL4, SEMA6D, SERPINA1, GPLD1, CCHCR1, RARRES1, CNBP, GABBR1, PCDHAC2, KLK6, DHX15, DPP7, SPON1, RPS3A, ITGAM, LRP8, RRM1, JAML, HAPLN4, XXYLT1, MMP19, AFM, CACNB2, LGALS3BP, PDCD5, CPE, TRIP12, ZBTB17, CACNA2D1, UBE2K, NME1, NUTF2, ABHD14B, ALDOB, TARDBP, CDK1, TAGLN2, DSC3, B3GNT8, CCL2, HEPACAM, EPHA7, SASS6, CHST14, PSMC4, COL28A1, MDGA1, SELENOM, LRRC4B, SNED1, UBE2L3, CBR1, POLDIP3, PCDH1, ESAM, MGAT5, GASK1B, STX7, INTS4, CHRDL2, EEF1A2, MIF, VIP, WFDC1, GFRA2, PTN, KLK11, CNTN1, HNRNPH3, APOF, CAPZB, AXL, ACTR8, SERPINE2, NAGA, LAMB1, LGI1, DSP, UNC5D, AMBP, CFAP91, RTBDN, GAPDH, CALCA, ITPR2, HNRNPD, FREM2, UGP2, CERS2, RPL4, PLA2G7, UNC5B, PCSK1N, MET, RNASET2, PLEC, RPS23, PDCD6, CS, SYNCRIP, GAS6, B4GAT1, PTPA, NTM, MAN2B2, C4A, MFAP4, BGN, SRPX2, EXTL1, SFTPB, PLA2G15, KRT6A, FBN1, HSP90B1, PSMD11, CPD, NUDC, F12, UBQLN2, PLCH1, GSS, HNRNPH1, PCDH10, PODXL, SCIN, HS6ST1, RCN1, RPF2, EPHB1, GTF2I, DDB1, PRDX1, SERPINA10, HAPLN1, SH3BGRL3, GOLM1, NUCLEOLIN, GALNT13, ADAM29, KIAA0319, PCM1, ITGB2, CD99L2, SEMA3E, RBP4, PROZ, STX1A, ST6GALNAC1, DKK2, CUTA, EHD1, PRDX2, PLXNA2, TENM2, S100A9, B4GALT2, PSMD4, BID, ITFG1, CAT, PRG4, SF3B3, PRMT1, PIK3IP1, NCSTN, CNTN4, DIPK1C, AEBP1, PKM, SDC1, DDX6, C1QA, C8A, CACYBP, HABP2, PSMA5, ITIH3, RPL5, GSTA4, SIRPB2, RPL23, BCAN, DPT, GRIA4, MSLN, MRC1, ADAMTS3, LSM5, CD55, MCM3, SCPEP1, EIF3A, MINDY1, CADM4, PARK7, PLPPR4, HSPD1, LRTM2, LDHA, PCDH9, ISLR, PPP2R1A, IFT25, SCN4B, ANPEP, AIFM1, IGFBP1, MARCO, IDUA, RBM39, PON1, SLITRK2, RTN1, SEMA3A, BLMH, ATRN, MAPRE1, IAH1, FLG, PKDCC, JAG2, SNRNP200, MMRN2, TOP1, PLTP, FBL, GDA, C1QL3, ECM2, ZMIZ1, PSMD12, DCN, MFGE8, OLA1, GNRH1, CREG1, HACD3, TXN, RTRAF, NENF, DTD1, NPPA, VSNL1, COL5A1, HRG, RPS19, CD109, AOC3, EFNA3, CDH2, PLXNA4, TOMM70, SERPINE1, LRRTM1, FDPS, TPT1, B2M, CD59, HPRT1, FCN2, MILR1, DAG1, IFI30, SMPDL3B, EPHB4, PCYOX1L, FUT9, BACE1, FN1, PDIA6, FCGR3B, VCP, PPIA, PPP1R7, SERPINA3, ST6GAL1, CACNA2D3, LSR, CCT4, COPS7A, MCFD2, ENO1, GALNT18, CILP2, CYTL1, CDON, RTN4R, FXYD6, UBA1, CA11, FETUB, C1QC, ADAM17, FUT8, PITPNB, CAMK2B, BMPR2, SLC38A10, PDGFA, NAALADL2, GRB2, BDNF, CSMD2, VNN1, C6, DCHS1, HINT1, PLEKHB1, ACP6, SUPT16H, THNSL1, FAT2, CAMK2G, ARPC5, DYNC1H1, LDLR, TPBG, CRYAB, BLVRB, CD58, CD200, ANGPTL2, WDR1, KRT14, SDCBP, ERO1A, CFHR3, ENO2, RANBP1, PRSS1, PLXNC1, YWHAE, PRKCSH, VCL, ERMN, EBI3, ST6GALNAC5, NCR3LG1, ADGRB3, TLN1, GALNT15, SFPQ, SCRN1, PLS3, HP, SCUBE2, KLKB1, DMBT1, RIC3, IL1R2, UQCC4, CCT2, OAF, APOA1, GP5, SNRNP40, ENTPD6, PZP, ATP1A2, CHI3L2, DDR2, PCDHGC4, PSMA6, COL6A2, POFUT3, PSTPIP2, SNCB, HEXB, NEFH, HNRNPA2B1, PTK7, CPLX1, FAM234B, IL1RAP, PLXNA1, FLT4, BNIP3, SDC3, SLC20A2, NAPB, MAN1B1, SULF2, HPX, TXNRD2, PRDX6, EIF4B, FAM3C, PDYN, PSAP, FAM3A, APP, CD163, SSBP1, XYLT2, TOR1B, ITGA7, ORM1, DMKN, PPM1L, SCRG1, DBN1, CNTN6, CHST8, CADM1, SET, EMILIN3, CDH4, LARGE1, NOTCH3, LHPP, RPS13, RALA, GALNT2, RPL8, FZD1, SEMA3G, CPQ, APOA2, FUCA2, SERPINA7, DES, SMARCE1, SORCS2, SNRPA1, MANBA, COL4A2, CENPE, PRP4K, PSMB1, FAM177A1, FCMR, RPS11, PCBP1, LAMP1, GDI2, EZR, DNMT3A, ADAMTSL1, FHAD1, NOLC1, ATP2A2, VASN, CEMIP, DNAJB11, CORT, GABARAPL2, CHRDL1, LAMA2, GET3, PYGB, FH, FSTL4, CHST1, NBL1, EIF5A, CDH15, ESD, PCDH7, DNAH14, XYLT1, IRGQ, PFKP, APLP2, TMEM132C, FLNB, TMEM132A, NPC2, YBX3, MERTK, FTSJ3, NAXE, LYSMD3, ADAM23, C1GALT1C1, EIF3D, RTN4RL1, ATF6B, MAMDC2, EDN3, FOLR2, PEBP4, CCER2, GALNT10, DCD, CYCS, CAP1, ADAMTSL4, GJA1, ADAM11, SERPING1, AGA, EIF2S3, CPA4, CAD, EPRS1, MANEAL, NUDT5, FZD8, MANF, ADAM22, ANXA6, SORL1, METRN, RTN3, TIMP4, SMOC1, RPS27L, CALY, COL15A1, EFNB3, COL6A1, C1R, NSFL1C, MT3, PARP1, MFNG, LAIR2, IL18BP, RANBP2, OLFML3, TAGLN, KCNN3, HBG2, TRHDE, AP1B1, JAM2, ASAH1, SSR1, YWHAQ, SLC39A10, PLBD2, RPS3, TIE1, RGMB, VCAM1, RCSD1, PEBP1, INHBB, CSE1L, PDGFD, NDST2, AQP4, RGS10, GNPTG, PNP, LGALS3, PTPRT, ROBO4, SPOCK2, DBI, EFNA5, FSTL5, PLXDC1, STMN1, CAPRIN1, BPNT1, SHISA7, TGFBI, NSG1, ENPP2, PRDX5, PTPRF, DRAXIN, PDXP, PGAM2, ADPGK, DNAJC3, FAS, LRRTM2, THBS4, ROBO2, PTPRD, HSPG2, YKT6, KPNA3, CTSW, TYRO3, CA2, RPS2, NACA, NUDT2, RTN4RL2, SYT1, DPP10, UBA2, FAM234A, GALNT1, SUSD2, TXNDC12, HAGH, ARPC2, COLEC11, IGSF11, TUBA1C, SPOCK3, LAYN, NRSN2, FRZB, OTUB1, OXR1, RAB14, LGMN, AKR1A1, PSMA7, LRPPRC, NCAM2, RPL3, CDH1, COA4, PCMT1, RARRES2, NID2, EEF1D, CD276, HYAL1, LMLN, HRNR, MSN, MTHFD1, THOP1, TXNDC5, FAU, SEC62, PDIA3, ST13, LMAN2, HSPA9, LRRFIP1, TLN2, CTPS1, CD74, GNPDA2, AKAP12, DNAJA2, CSF1R, COX7C, IGF2, IDS, FGB, GRM4, ACIN1, ADGRA3, THY1, VCAN, FAM20C, CNTNAP3, RPL30, CORO1B, SLITRK1, DSC1, SAA1, C1QL1, MAPT, CTBS, DSG2, TMED2, LRIG2, SMPDL3A, RPS17, SNRNP70, NQO2, ADAM15, XPO1, TYRP1, GAA, ALCAM, PIGR, LILRB1, DCC, ANTXR1, CAPN1, COL1A1, APOB, RPL7A, PCSK2, APOA4, PAK2, FBLN1, CCL14, C1S, ABAT, SEMA4C, ST8SIA3, PRND, KRT9, CASP14, TMEM132E, ZMPSTE24, SPINK5, SEMA5A, PACSIN2, ITGB1, HNRNPC, CCT3, HEBP2, PCDHGA4, NPNT, SPINT2, ACP1, HARS1, ARHGAP36, ENG, PODXL2, ADIRF, TWF2, NAP1L1, TGFBR3, NPPC, LTBP2, A4GALT, S100A13, F13B, BRINP2, RBP3, CFH, LILRB4, ACSBG2, L1CAM, FABP4, RGMA, MANEA, SCGB1A1, SLITRK6, ATP5F1A, PLXNA3, COL16A1, CTHRC1, AJAP1, ETF1, ACO2, STAB1, YWHAB, SYT11, CD33, ANP32E, TNXB, GPR37L1, TMEM25, SGSM3, CACNA2D2, ALDOA, RPL6, EIF3B, AK2, TENM4, HNRNPAB, KRT10, ZP2, ACLY, GNS, BIN1, TCN2, NRXN2, BAX, MAN1A2, CDH20, ARHGAP6, SLC2A1, HLA-B, ST6GAL2, YME1L1, ACAT2, FABP1, RPS7, GCHFR, FIBCD1, CBLN1, S100B, PRKAR1B, CA14, SCG2, CACHD1, SUGT1, DCBLD1, ABCE1, GLG1, ARHGDIB, TIMP1, RAB1A, HTRA1, TOR1AIP2, ACTR3, FBXO2, DSCAM, CAMK2D, COL18A1, PLD3, HMGB1, CSTA, HNRNPA3, LOXL1, COMP, CDH9, GSTO1, SRPX, LEFTY2, DNAJC7, RBBP4, ADA, PTPRJ, PCDHGA6, TRIL, NAGPA, EEF1G, NME3, FLG2, HNRNPM, IL6ST, ASPRV1, SF3B6, AP2A1, SKP1, DDRGK1, GRM1, SLC25A4, KPNA2, SEL1L, CPN1, SMPD1, GNAS, PABPC1, CAP2, SLC39A12, SCG3, NPW, CLIC6, STX1B, F9, RPS6, EDIL3, VSTM2A, NRP2, SNAP25, HAPLN3, CHST7, MAT2A, IL31RA, LRP2, EIF6, UBQLN1, EPHA4, SOD2, SERPINA6, MGAT3, HNRNPL, PCBP2, SIGLEC14, SERPINB9, EFNA1, ALAD, CLUL1, SPOCK1, ADIPOQ, JCHAIN, AKAP5, CBX5, ADGRL3, PITHD1, FKBP1A, C1QTNF1, VSTM2B, ANGPTL4, YWHAZ, SERPINB1, ERBB3, BCAM, SERPINF2, PRSS8, RPL14, CADPS, RPL18A, CALB2, HCN1, TNFRSF21, KRT16, SEMA4D, FGFR3, EGFR, CAB39, SGSH, IGDCC4, RPS8, DNASE1L2, NTNG1, ECE1, LCN2, PCDH17, LOC102724971, EEF1B2, NBR1, NPTX1, HOXB3, QSOX2, PSPC1, HNRNPF, MBL2, GSN, RAB4A, ADAM28, TTR, NIF3L1, EFTUD2, NOTCH1, NID1, SEMA3C, THBS2
